Gene lists read by software from the paper's tables and supplementary files (Rummagene). Names were converted to human gene symbols, whatever the organism studied; row order is not kept.

Genes (926): A4GALT, AAAS, AADAT, ABHD11, ABHD15, ABL2, ACACB, ACER2, ACKR2, ACKR4, ACP3, ACTL7A, ACVR2B, ACYP2, ADAM15, ADAMTS16, ADGRE3, ADO, ADRB2, ADSS1, ADTRP, AEBP2, AFF4, AGAP3, AGBL1, AGK, AGO3, AGPS, AHDC1, AHI1, ALS2, ALS2CL, AMDHD1, AMER1, AMIGO1, AMPH, ANGEL2, ANKRD11, ANKRD12, ANKRD40CL, ANKRD44, ANKS1A, ANO10, ANTXR1, ANXA6, AP3M2, APPL1, ARAP3, ARF6, ARHGAP26, ARHGAP35, ARHGAP8, ARHGEF19, ARHGEF26, ARHGEF33, ARHGEF38, ARL4A, ARL5B, ARNT2, ARPP21, ARRB1, ARSL, ART1, ASB1, ASB2, ASB7, ASB9, ASCC2, ASCL4, ATF7, ATF7IP2, ATG12, ATG9B, ATOH8, ATP6V1G1, ATXN1, ATXN7L1, B3GALNT2, B3GALT2, B3GNT5, BAHCC1, BBOF1, BCAS3, BCL10, BCORL1, BEST3, BICC1, BNC1, BOLL, BORCS5, BRAF, BRCA2, BRD2, BRWD1, BTG2, C11orf98, C2CD3, C3, C3AR1, C5AR2, C6orf120, C6orf132, C8A, C8orf88, C9orf40, C9orf72, CAB39L, CACNA1H, CACNG5, CALHM5, CAMK2A, CARD10, CBFA2T2, CBL, CBLC, CBY1, CCDC174, CCDC182, CCDC190, CCDC30, CCDC6, CCDC71L, CCK, CCNK, CCNT1, CCR5, CD160, CD200, CD300E, CD300LF, CD36, CD3D, CD3G, CD47, CD5L, CD69, CD80, CD93, CDC25C, CDC37, CDC37L1, CDH18, CDKAL1, CDKL1, CDKN3, CDNF, CEMIP, CEP41, CEP78, CEP85L, CERS2, CFAP126, CFAP251, CFAP276, CFAP96, CFAP97, CFL2, CHID1, CHST3, CLCN1, CLDN12, CLIC5, CLN5, CLN6, CMTM7, CNIH1, CNMD, CNP, COA1, COA7, COCH, COL12A1, COLEC10, COLEC12, COPS7B, COPS8, CORO1C, COX18, COX7A2L, CPM, CPNE3, CPPED1, CPSF4L, CREBL2, CRELD2, CRK, CRP, CRYBG1, CSNK1E, CTNNA3, CTNS, CTSZ, CUL1, CWH43, CX3CL1, CX3CR1, CXCR2, CYB5R2, CYP27A1, CYSLTR2, CYYR1, DCAF12, DCAF4, DCLK2, DCP1A, DDIT4L, DDX27, DENND2B, DENND3, DENND4C, DEPDC4, DGKE, DHX29, DIAPH3, DIP2B, DLD, DLG4, DLGAP2, DNAH12, DNAJA3, DNAJC10, DNAJC15, DNAJC7, DNMBP, DNPEP, DOLK, DSC2, DSCAML1, DSEL, DTHD1, DTL, DUOXA2, DUSP12, DUSP16, DUSP29, DYM, EAF1, EDEM3, EDRF1, EEF2K, EIF1B, EIF3K, EIF4E3, EIF4G2, EIF6, ELFN2, ELL3, ELMO2, EMC10, EMG1, EMP1, ENAH, ENPP1, ENPP4, ENTREP2, EPB41, ERBB4, ERCC4, ERH, ERMN, ERN1, ERP29, ESYT2, ETNPPL, EXOC6B, EXTL1, EYA2, EZR, F3, FAF2, FAM110B, FAM110C, FAM124A, FAM131B, FAM185A, FAM217B, FAM219B, FAM220A, FAM241A, FANCB, FARP2, FASTKD5, FAXDC2, FBXL13, FBXL22, FBXL5, FBXO10, FBXO15, FBXO3, FBXW2, FGD2, FGF20, FHIP2A, FILIP1, FKBP3, FKBP9, FKTN, FLOT1, FLVCR1, FMNL3, FMO1, FNDC3B, FOXK2, FRAT1, FRK, FRMPD3, FST, FUT9, FUZ, GABPA, GADL1, GALC, GALNT10, GARRE1, GATB, GATC, GBP1, GDPGP1, GEMIN8, GJA3, GJB1, GMDS, GMEB2, GNAT2, GNAT3, GNB1L, GOLGA4, GOLGB1, GORASP2, GPAT4, GPATCH4, GPC4, GPD2, GPER1, GPM6B, GPR135, GPR179, GPR20, GPR21, GPRC5B, GRAMD2B, GRAMD4, GRB14, GREB1L, GRIA3, GRIK1, GRM2, GRM7, GRPEL1, GRTP1, GSTO1, GSTO2, GTPBP10, GUCA1A, GYG1, GYPA, H2AC6, HCN4, HDGFL3, HEPACAM, HERC3, HES2, HIC1, HILPDA, HIPK3, HLTF, HMBOX1, HMGXB3, HNRNPA3, HNRNPD, HNRNPF, HOOK1, HPSE2, HRH1, HS1BP3, HSD17B2, HSF4, HTR1E, HVCN1, HYPK, ICAM1, IDE, IDNK, IDS, IER5L, IGFALS, IL27, INCA1, ING4, INSYN2A, INTS2, INTS8, INVS, IP6K3, IQGAP1, IQGAP3, IRAK1, ITGA6, ITGB7, JMY, JRKL, KANSL3, KAT2B, KCNG2, KCNG3, KCNJ2, KCNK3, KCNS2, KCNT1, KDF1, KDM2B, KDM8, KIAA0232, KIAA0586, KIF3A, KIZ, KLF12, KLF7, KLHDC7A, KLHDC8A, KLHL34, KLHL9, KRR1, KRT23, KRT82, KTI12, LAMA4, LAMP3, LASP1, LCLAT1, LCP1, LCP2, LDB2, LDHC, LFNG, LIMS1, LIN52, LMF1, LONRF3, LPAR5, LPCAT1, LPGAT1, LRATD2, LRP2, LRP8, LRRC10, LRRC20, LRRC7, LRRN1, LSM11, LY6G6D, LYRM9, MACROD1, MAGI1, MAN1A1, MAP2K6, MAP3K10, MAP3K7, MAPK14, MAPK8, MAPK8IP3, MAPK9, MAPRE2, MARCHF6, MARCHF7, MARF1, MARVELD3, MAS1, MBD1, MBOAT2, MBP, MCC, MCIDAS, MCM3AP, MCM8, MCTS1, MED20, MED30, MED6, MEST, METTL21A, METTL4, METTL5, MICAL3, MIEF1, MIMS1, MINDY2, MKNK1, MMP17, MOG, MPEG1, MPHOSPH10, MPHOSPH8, MPL, MPP2, MRNIP, MROH1, MRPL24, MRPL35, MRPL52, MRPS18A, MRPS26, MRPS28, MRPS5, MSH5, MST1, MTCL2, MTMR12, MTMR3, MTMR7, MTMR8, MTUS1, MTX2, MYBL1, MYO1D, MYO6, MYOZ3, MYSM1, NAP1L1, NDNF, NDUFAF2, NDUFAF6, NDUFAF7, NEB, NEK7, NELFA, NEMP1, NEUROD4, NF1, NFASC, NFE2L3, NFIX, NHLRC2, NIBAN3, NPEPPS, NPM1, NR1I3, NR2C2, NRAS, NRN1, NSD1, NSUN6, NUDT6, NUMB, NUP133, NUP58, NXPH3, OAS2, OFD1, OLIG1, OLIG2, ONECUT2, OR1S1, OSTF1, P2RX5, P2RY10, P2RY4, P4HA2, PABPN1, PAICS, PAK3, PANK3, PAQR9, PARK7, PARP12, PARS2, PAXIP1, PCED1B, PCMT1, PCYOX1, PDE11A, PDGFD, PDK2, PDLIM5, PDZD2, PEX19, PFKFB2, PGM2L1, PHACTR1, PHF14, PHF20, PHF24, PHKB, PHLDA3, PHLPP2, PIAS2, PIAS3, PIGN, PIKFYVE, PIM3, PIMREG, PLA2G4E, PLAAT3, PLAGL2, PLEKHF1, PLEKHF2, PLEKHG6, PLPPR2, PML, PMVK, PNMT, PNPLA1, PNPO, PNRC2, POLDIP3, POLI, POLR3E, POLR3H, POU2AF1, PPM1H, PPP1CC, PPP1R13B, PPP1R15B, PPP1R17, PPP1R3B, PPP1R3C, PPP2CB, PPP3CB, PRDX4, PRELID3A, PRNP, PROCA1, PRPF4, PRR29, PRR33, PRR5L, PRRC1, PSAP, PSIP1, PSMB8, PSMC4, PTAR1, PTCD1, PTDSS1, PTGER3, PTGR3, PTH1R, PTPN1, PTPN14, PTPN21, PTPRA, PTPRF, PTRH2, PUS1, PXYLP1, PYGO2, R3HDML, RAB10, RAB2A, RABGAP1L, RAD18, RAD51B, RAMP2, RAP2C, RARB, RASGEF1C, RASGRP1, RASSF9, RAVER2, RBBP8, RBM17, RBPMS, RC3H2, RCN1, RCSD1, REL, RESF1, REXO2, RFXANK, RGS10, RHOB, RHOJ, RIC8A, RICTOR, RIOX1, RIPK2, RIPOR1, RIPOR2, RNF123, RNF141, RNF150, RNF183, ROR1, RPF1, RPL32, RPS20, RPUSD3, RRM2B, RRP9, RUBCN, RUFY2, RWDD3, S100Z, SAMD9, SAMHD1, SAP30BP, SBDS, SCAMP1, SCARA5, SCG2, SCIMP, SCML1, SCML2, SCN3B, SDCBP, SDHAF3, SDR9C7, SEC14L1, SEC23IP, SEC31B, SEMA5A, SENP8, SEPSECS, SEPTIN6, SFPQ, SFXN1, SH3GL2, SHC2, SHC4, SHISA2, SHKBP1, SHROOM2, SIAH1, SIDT1, SIGLEC11, SIGLEC15, SIK3, SIMC1, SIRPB2, SLA2, SLC10A3, SLC13A2, SLC16A4, SLC17A2, SLC25A30, SLC25A34, SLC25A35, SLC25A40, SLC2A10, SLC2A3, SLC38A2, SLC39A5, SLC4A8, SLC51B, SLC60A1, SLC6A13, SLC6A4, SLC7A11, SLCO3A1, SLTM, SNAPC1, SNTB2, SNX19, SNX30, SOCS2, SOCS5, SOS1, SPAG8, SPATA21, SPATA45, SPATA6L, SPIB, SPMIP8, SPRY1, SPRY2, SPRY3, SPSB2, SRM, SRP14, SRP54, SRR, SRSF12, SRSF7, SS18L1, SSB, ST7L, STAB2, STAM, STAR, STC1, STOML3, STPG1, STX11, STX19, STX1A, SUFU, SULT1B1, SURF2, SUSD6, SVBP, SYMPK, SYN1, SYNGR1, TAFAZZIN, TAX1BP3, TBC1D1, TBC1D20, TBL2, TBX18, TCERG1L, TCOF1, TCTN1, TDRKH, TDRP, TEF, TENM1, TET2, TGIF1, TIGD5, TIGD6, TIMM10B, TIRAP, TLCD3A, TLCD5, TLR2, TLR4, TMED5, TMEM100, TMEM120B, TMEM144, TMEM163, TMEM213, TMEM230, TMEM255B, TMEM64, TMEM69, TMEM86A, TMOD3, TMPRSS12, TMTC3, TNFRSF18, TNFRSF9, TNRC6B, TOM1L2, TPGS2, TRA2B, TRAF6, TRAPPC11, TRDN, TRIM16, TRIM44, TRIM54, TRIM58, TRMT13, TSLIG3B, TTC21A, TTC33, TTI2, TUBA8, TUBE1, TULP1, TUSC3, TXNL1, TXNRD1, UAP1, UBAC1, UBB, UBE2E1, UBL4B, URGCP, USP16, USP27X, USP3, USP40, VAMP4, VAPA, VASN, VEPH1, VGLL3, VPS41, VPS54, VSTM5, WARS2, WDCP, WDR53, WEE1, WNT4, WT1, WWOX, XRN1, YAF2, YAP1, YOD1, YRDC, ZBED5, ZBTB2, ZBTB25, ZBTB33, ZC2HC1B, ZC4H2, ZCCHC17, ZDHHC3, ZFAND2B, ZFP2, ZKSCAN2, ZMAT3, ZNF10, ZNF154, ZNF18, ZNF235, ZNF260, ZNF263, ZNF274, ZNF276, ZNF286A, ZNF292, ZNF324, ZNF365, ZNF367, ZNF37A, ZNF385B, ZNF510, ZNF511, ZNF619, ZNF641, ZNF646, ZNF660, ZNF792, ZNF830, ZNF852, ZNF891, ZNRF2, ZPR1, ZSWIM5, ZUP1, ZYG11A
Column: 12917_2026_5761_MOESM1_ESM.xlsx-Supplementary_Table_9-Unnamed_3

Genes (810): A4GALT, AADAT, AAR2, ABCC1, ABHD11, ABL2, ABTB2, ACAA1, ACAD9, ACBD4, ACER3, ACOT7, ADAM11, ADCK5, ADD3, ADNP2, ADRB2, AGAP1, AGBL5, AGPS, AK5, AKAP1, AKAP12, ALOX15B, ANGPTL6, ANGPTL8, ANKRD10, ANKRD35, ANKRD42, ANKS6, ANO10, ANO5, AP3M1, AQP4, ARAP1, ARAP2, ARHGAP26, ARHGAP36, ARHGAP44, ARHGEF33, ARL15, ARL4A, ARMC7, ARRB1, ASB7, ASIC1, ASL, ASMTL, ASXL1, ATAD5, ATG10, ATOH8, ATP2B4, ATP4A, ATP5F1C, ATP7A, ATPSCKMT, AZIN1, BAG1, BAG5, BAZ2B, BBLN, BCAT2, BCLAF1, BICC1, BICDL1, BIN3, BRCA1, BRCA2, BRD4, BRD7, BROX, BTNL2, BTRC, C3, C6orf120, CA14, CA2, CACNG1, CACNG4, CAMKMT, CAND2, CARS1, CATIP, CAVIN3, CBFA2T2, CBL, CBLB, CBLN3, CBR4, CBX2, CC2D1B, CC2D2B, CCDC136, CCDC141, CCDC166, CCDC182, CCDC187, CCDC27, CCDC61, CCDC78, CCDC85A, CCND2, CCSER2, CD109, CD2BP2, CD47, CD84, CD93, CDC23, CDC42EP1, CDCP1, CDH8, CDHR3, CDHR4, CDK17, CDKL1, CDNF, CDS1, CEBPG, CENPB, CEP162, CEP68, CEP78, CERK, CETN2, CFAP77, CHGB, CHN2, CHPF2, CHRM3, CHRM5, CHRNB3, CHST7, CIBAR2, CIMAP2, CKS1B, CLASRP, CLIC3, CLK4, CLNS1A, CLPB, CMC1, CMTM4, CNIH3, CNKSR3, CNOT3, CNOT4, CNOT6, CNTN1, COLEC12, COLGALT1, COLQ, COPS7B, COQ10A, COQ9, CORO1C, COX14, COX7A1, CPB1, CPQ, CRAMP1, CRELD2, CRLF1, CRTC3, CSDC2, CSF1, CSRP2, CTU1, CTXN3, CYB5D2, CYB5R3, CYFIP2, CYP2W1, CYTIP, CYYR1, DAB2, DAO, DAPK2, DCAF8, DCST2, DCUN1D4, DDIAS, DDIT3, DDX27, DEF8, DENND11, DERL1, DERPC, DIDO1, DLAT, DNAAF1, DNAJB13, DNALI1, DNASE1L2, DOC2A, DOCK8, DONSON, DPY19L3, DSEL, DTYMK, DUSP1, DUSP16, DYM, EEIG1, EGFR, EIF6, ELP3, ELP5, ENPP3, ENTPD4, EPB41, EPS15, ERAP1, ERCC4, ERGIC3, ERO1B, ESM1, ETV6, FAM107A, FAM117A, FAM117B, FAM174B, FAM199X, FAM20B, FAM217B, FAM234A, FAM47E, FAM78B, FANCI, FANCM, FARP1, FASTKD2, FAT2, FBXO10, FBXO15, FBXO25, FBXO47, FGD3, FGF23, FGFBP1, FIBCD1, FKBP11, FKTN, FLACC1, FMNL2, FNIP1, FOXC1, FOXM1, FRAT1, FSD2, FTCD, FUOM, FUZ, FXR1, FXR2, FYCO1, FYN, FZD9, GABRA4, GABRE, GABRP, GALNT9, GAS1, GATAD1, GATC, GATD1, GCNT1, GDAP1, GDF7, GEMIN5, GET1, GFAP, GGA3, GHDC, GLB1L2, GLG1, GLIS3, GLRX3, GLT8D1, GLUL, GMDS, GNA12, GNB5, GNL2, GNL3, GOLPH3, GORASP1, GP1BA, GPAM, GPATCH8, GPM6A, GPM6B, GPR12, GPR146, GPR161, GPR3, GPRC5A, GPRC5B, GREM2, GRIK1, GRPEL2, GSTZ1, HAPLN4, HARS1, HDGFL3, HDHD2, HEATR5B, HEBP1, HIF3A, HLA-DMB, HLTF, HMBOX1, HMGA2, HNRNPAB, HNRNPF, HNRNPM, HNRNPR, HOXC10, HPS3, HS3ST5, HSD17B2, HSF1, HYAL3, IDNK, IGF1, IGSF1, IL1RAP, IL33R, IL36R, IL36RN, IL6R, ILF3, IMMP1L, IMPG2, ING2, INKA1, INO80, INPP5B, INSYN2B, IQSEC3, IRS1, ISYNA1, ITPR1, ITPRIP, ITSN2, IZUMO4, JRKL, JUNB, KANSL3, KCNA6, KCNC4, KCNH3, KCNJ10, KCNQ1, KCNS3, KCNT1, KCTD13, KCTD2, KDSR, KIAA0930, KIF2A, KLC1, KLHDC4, KLHL18, KLHL9, KLRG2, KMO, KYAT3, LACTB2, LAMB3, LAMTOR4, LCOR, LDB2, LDLRAD2, LDLRAD4, LEMD3, LHFPL3, LMF1, LMTK2, LNPK, LONP1, LPAR5, LPCAT1, LPCAT4, LRCH1, LRP11, LRP3, LRRC10, LRRC24, LRRC30, LRRC75A, LRRN4, LURAP1, LY6G6C, LY6G6D, LYSMD4, MADD, MAFF, MAL2, MALSU1, MAML3, MANBA, MAP10, MAP2K2, MAP3K12, MAPK10, MAPK7, MAPK8IP3, MARK2, MARK4, MASP2, MBD1, MBP, MCC, MCEMP1, MCPH1, MFSD2B, MGAT3, MICAL3, MIEF2, MIPEP, MISP3, MMD, MMP25, MPHOSPH10, MPST, MPZL2, MRPL35, MRPL9, MRPS26, MSANTD2, MSS51, MTERF4, MTMR10, MTMR14, MTMR7, MTNAP1, MTRR, MYCL, MYOM2, NADSYN1, NCALD, NCAPD3, NDRG4, NDST1, NDUFAF2, NDUFC2, NEDD9, NEK10, NEMP2, NFE2L2, NFE2L3, NHLRC1, NICN1, NISCH, NIT1, NKAP, NLK, NLRC5, NOL4L, NPR2, NR1I3, NRF1, NRXN2, NSF, NSFL1C, NT5DC1, NTPCR, NUAK1, NUB1, NUDCD2, NUDCD3, NUDT14, NUP35, NXPH3, NYAP2, ODF1, OGT, ORC5, OSBPL11, OSBPL6, OXNAD1, OXSR1, P2RX6, P2RY4, PABPN1L, PACS1, PACSIN2, PALM2AKAP2, PAN3, PANK3, PAPOLA, PAQR4, PAQR9, PARP12, PARP8, PARS2, PAXIP1, PCBP2, PDK1, PDXK, PDZD2, PEAK1, PEAK3, PEDS1, PER2, PGM5, PHF5A, PHLDB1, PIK3CG, PIK3R3, PKN3, PLD5, PLEKHA3, PLEKHA6, PLEKHH1, PLEKHM1, PML, PNMT, POLN, POLR2C, POLR2D, POLR2E, POLR3F, POLR3GL, POP5, PPM1H, PPM1L, PPP1CC, PPP1R16B, PPP1R18, PPP1R3D, PRAF2, PRDX4, PREX2, PRKCD, PRMT5, PROCR, PRSS12, PSEN2, PSMD3, PSMG1, PTGER3, PTH2R, PTPN1, PTPRN2, PTPRZ1, PWP2, PYCR3, R3HCC1L, RAB19, RAD51B, RAD52, RAD54L2, RAI1, RAI14, RALGPS1, RAP1GDS1, RBM43, RBPMS, RC3H2, RCAN1, RCAN3, RCCD1, REST, REV1, RFC4, RFWD3, RGP1, RGS18, RGS6, RHBDD2, RHOH, RICTOR, RIGI, RIOX1, RMND1, RND3, RNF122, RNF130, RNF14, RNF144A, RNF169, RNF17, RNF185, RNF186, RNF5, RNGTT, ROBO4, ROPN1L, RPE65, RPH3A, RPL26, RPRML, RPS9, RRP1, RSPH9, RUFY2, RXRG, RXYLT1, SACK1D, SAMD4A, SAP18, SCARB2, SCHIP1, SCTR, SEBOX, SEC14L2, SEC16A, SEMA3G, SENP1, SEPTIN8, SERINC5, SERPINB7, SERTM1, SFXN5, SGF29, SGSM2, SH3TC1, SHROOM2, SIAH1, SIGLEC11, SIK3, SIX1, SKIC8, SLC13A2, SLC16A11, SLC16A3, SLC18A2, SLC24A2, SLC25A48, SLC29A3, SLC34A2, SLC35A2, SLC3A2, SLC4A7, SLC50A1, SLC51B, SLC5A3, SLC60A1, SLC66A1, SLC6A17, SLC8A1, SLC9A3, SLITRK4, SMAD5, SMARCA1, SMKR1, SMTNL1, SNRK, SNX13, SNX5, SOCS7, SP1, SPACA9, SPATA21, SPNS2, SPOPL, SPRN, SPRY1, SQOR, SRRM2, SSNA1, SSR1, ST3GAL3, STAB2, STARD10, STARD9, STAU2, STK10, STON2, STOX2, SUPT6H, SWAP70, SYN3, SYNE4, SYNJ2BP, SYT7, SZT2, TAB3, TACC1, TAF1D, TAL1, TAX1BP1, TBC1D19, TBCE, TCEA1, TCEAL6, TCTN2, TEK, TENM4, TESC, TFCP2L1, TGFB2, THPO, TIMM10B, TIMM23, TIMP3, TIRAP, TLR2, TM6SF1, TM9SF4, TMA16, TMED5, TMEM101, TMEM144, TMEM163, TMEM165, TMEM176A, TMEM203, TMEM213, TMEM215, TMEM217B, TMEM229B, TMEM234, TMEM45B, TMEM50B, TMEM86B, TMEM97, TMOD4, TMPRSS11F, TMPRSS3, TMT1A, TNR, TNRC6B, TNS3, TOB2, TOP3B, TOPORS, TOR3A, TPM1, TPP1, TPRG1L, TRAF3IP3, TRAM2, TRDN, TRIM4, TRIM54, TRIM56, TRIM59, TRIOBP, TRIP12, TRMT10B, TSC22D3, TSHZ2, TSPYL5, TTC34, TTC38, TTC4, TTL, TTN, TUBGCP3, TWIST1, UBE3C, UBFD1, UBL4B, UNC5A, USP37, VDR, VGLL4, VMA21, VWA1, WASF2, WASHC5, WDFY3, WDR70, WWOX, XYLB, YIPF2, YPEL1, ZBP1, ZBTB17, ZBTB25, ZBTB39, ZBTB42, ZC3H12D, ZCCHC2, ZDHHC14, ZDHHC17, ZFAND2B, ZFP3, ZFP91, ZFTRAF1, ZFYVE16, ZFYVE9, ZHX3, ZNF114, ZNF154, ZNF215, ZNF280B, ZNF286A, ZNF292, ZNF335, ZNF385B, ZNF483, ZNF511, ZNF513, ZNF544, ZNF558, ZNF565, ZNF614, ZNF629, ZNF644, ZNF667, ZNF821, ZNF830, ZNHIT2, ZSWIM1, ZSWIM8
Column: 12917_2026_5761_MOESM1_ESM.xlsx-Supplementary_Table_9-Unnamed_9

Genes (1354): A3GALT2, A4GALT, AAAS, ABCA9, ABHD12, ABHD6, ABI2, ABL2, ABTB1, ABTB2, ACACB, ACADS, ACBD4, ACCSL, ACER2, ACHE, ACKR5, ACOT13, ACOX3, ACSF2, ACTMAP, ACTR5, ACYP2, ADAM15, ADAMTS15, ADAMTS8, ADARB1, ADCY1, ADGRE1, ADGRG5, ADNP, ADORA2A, ADPRH, ADRB2, ADSS1, AFDN, AGAP3, AGER, AGK, AGPAT2, AGXT2, AHDC1, AHRR, AJUBA, AKAP17A, AKT1S1, AKT3, ALKBH2, ALKBH7, ALOX12B, ALOX15, ALPK2, ALS2CL, AMBRA1, AMDHD1, AMIGO1, AMIGO2, AMOTL1, ANAPC15, ANAPC16, ANAPC2, ANKFN1, ANKMY1, ANKRD11, ANKRD22, ANKRD23, ANKRD33B, ANKRD40CL, ANKRD54, ANKS1A, ANKS6, ANO10, ANO3, ANO8, AOAH, AOC2, AP3S2, APAF1, APBB1, APELA, APH1A, AQP4, AQP7, AQP9, AREL1, ARFGAP3, ARFRP1, ARG2, ARHGAP10, ARHGAP20, ARHGAP27, ARHGAP35, ARHGAP45, ARHGEF3, ARHGEF33, ARID3B, ARL13B, ARL14EP, ARL14EPL, ARL15, ARL4A, ARMC9, ARMCX1, ARMCX3, ARMCX4, ARSL, ASIC1, ASL, ASPHD1, ASTN2, ATAD3A, ATF7IP2, ATG4C, ATP11A, ATP4A, ATP7A, ATP8B3, ATPSCKMT, ATXN1, AUNIP, AVL9, B3GALNT1, B3GNT3, B3GNT5, B4GALNT3, BAAT, BAG4, BAIAP2, BAK1, BAP1, BBOF1, BBS1, BCL11A, BCL2, BCL2L13, BEST1, BICDL1, BIN2, BIN3, BLTP2, BMF, BMX, BNIP2, BOLA3, BPIFC, BRAT1, BRD7, BTBD18, BTBD19, BTN1A1, BTNL9, C14orf132, C2orf81, C8orf76, CA12, CACNA1B, CACNA1D, CACNA2D2, CACNA2D3, CACNB1, CACNB3, CACNG1, CAMK1G, CAMK2N2, CAMKMT, CAPN12, CAPN9, CARM1, CARNMT1, CARS2, CASP2, CASP6, CATSPERB, CATSPERQ, CBL, CBLC, CBLN3, CBR4, CBX4, CBY1, CBY3, CC2D1B, CCDC102A, CCDC13, CCDC141, CCDC182, CCDC183, CCDC188, CCDC68, CCDC71, CCL24, CCM2L, CCNJ, CCR2, CCR5, CCSER1, CCT7, CD300LF, CD300LG, CD34, CD58, CD72, CD80, CD8A, CDC37L1, CDC42BPG, CDC42SE1, CDH16, CDH4, CDH5, CDHR3, CDHR4, CDR2L, CEBPA, CEL, CEMIP, CENPB, CEP68, CEP70, CEP89, CERKL, CETN3, CFAP184, CFAP263, CFAP91, CFAP92, CGN, CGREF1, CHAC1, CHAF1B, CHCHD6, CHID1, CHN1, CHN2, CHRM4, CHRNA2, CHST3, CIAPIN1, CIBAR2, CISH, CKAP2L, CKM, CLDN14, CLDN7, CLEC16A, CLIC4, CLIC5, CLIP2, CLMN, CLN6, CMKLR1, CMKLR2, CMTM3, CMTM4, CMTM7, CMTM8, CNNM4, COL23A1, COMMD9, CORIN, CORO2A, CPNE3, CPSF6, CRAMP1, CRB2, CREB3, CRK, CROCC2, CRYBG2, CSNK2A2, CSRP2, CST9L, CTNND1, CTU1, CUX1, CX3CL1, CXCL12, CXCR2, CYFIP2, CYP24A1, CYSRT1, CYTH1, CZIB, DAAM1, DAB1, DAPK2, DBH, DCLK2, DCP2, DDR1, DDRGK1, DDX49, DDX51, DENND2C, DEPP1, DERPC, DET1, DGAT1, DGAT2, DGAT2L6, DGKK, DHRS11, DHRS2, DHX33, DHX57, DIMT1, DIP2B, DIRAS1, DISP2, DLEC1, DNAAF5, DNAAF8, DNAH12, DNAH9, DNAI1, DNAJB13, DNAJC17, DNAJC19, DNAJC2, DNPH1, DOK7, DOLK, DOP1A, DOP1B, DPAGT1, DPCD, DPF1, DPF2, DPF3, DPH2, DPY19L1, DPYS, DRAM2, DRC11, DRG2, DRP2, DSEL, DTNB, DTX4, DUOXA2, DUS1L, DUSP2, DUSP29, DUSP3, DUSP4, DYNC2I2, DYNLT4, E2F3, EAF1, EBF2, EBF3, EBF4, ECHDC3, EDC3, EDIL3, EEA1, EEF1B2, EEPD1, EFEMP2, EFHC2, EFTUD2, EHBP1L1, EHD1, EID2, EIF2A, EIF2B5, EIF3L, ELFN1, ELK1, ELL, ELL3, EMC10, EMG1, EMP3, EN1, ENDOG, ENPEP, ENPP1, ENPP3, ENTREP2, EPHA1, EPHA2, ERAP1, ERBB3, ERCC6L2, ERGIC3, ERI3, ERICH6B, ERN1, ERN2, ETV3, EVA1A, EXO5, EXOG, EXOSC5, EXOSC6, EXTL3, F2, F2RL1, F2RL2, FA2H, FAAH, FABP3, FABP9, FADD, FAH, FAM167A, FAM3B, FAM3D, FAM47E, FAM53C, FANCB, FAR2, FARP2, FBXO10, FBXO15, FBXO3, FBXW4, FCRL5, FEZ2, FGD5, FGFBP1, FKBP9, FKRP, FLNC, FLOT2, FLYWCH2, FMNL3, FOLR1, FOXA3, FOXH1, FOXK2, FOXP4, FUT1, FUZ, FXN, FZD7, FZD9, GAD1, GADD45GIP1, GALNS, GALNT10, GALNT14, GALNT18, GALNT5, GANC, GARIN3, GARRE1, GATC, GCA, GCG, GCNT1, GDF2, GDPD5, GEMIN7, GET1, GFUS, GGA2, GGN, GIN1, GJA4, GJB2, GJC2, GLB1L2, GLG1, GLO1, GM2A, GNB1L, GNPDA1, GNPTAB, GOLGA1, GOLGA5, GP1BA, GP9, GPAT2, GPATCH4, GPC4, GPHA2, GPI, GPR17, GPR39, GPR4, GPR85, GPRC5B, GPRC5C, GRK2, GRTP1, GTPBP2, GTPBP8, GTSF1L, GVQW3, H1-10, H2AC6, H2BC26, HAGHL, HASPIN, HCN4, HDDC3, HDGFL3, HEBP1, HEBP2, HES4, HGS, HGSNAT, HIC1, HIF1AN, HINFP, HIP1R, HK2, HK3, HM13, HMGXB4, HNRNPA3, HNRNPF, HOXB3, HOXB8, HOXD3, HOXD9, HPS3, HPSE2, HS3ST1, HS3ST6, HSD17B3, HSF1, HSPBAP1, HUNK, HUS1, HYI, IARS2, ICOS, IDH3A, IDUA, IER3IP1, IFT172, IGF2BP1, IKBKE, IL10RA, IL10RB, IL17B, IL17RE, IL1RAP, IL20RB, IL2RB, IL33R, IL36R, ILDR1, ILF3, IMP4, IMPG2, ING1, INKA1, INO80D, INPP5E, INPP5K, INTS10, INTS11, INTS7, IRS2, IST1, ISYNA1, ITGA11, ITGA8, ITGAE, ITGB7, ITPKB, ITPRIP, ITPRIPL2, IZUMO4, JADE2, JAKMIP1, JPH4, JRK, KALRN, KANSL3, KBTBD13, KCNA2, KCNA6, KCNA7, KCNAB1, KCNG4, KCNH3, KCNIP3, KCNK7, KCNS2, KCTD10, KDM4A, KDM4B, KIAA1549L, KIAA1614, KIF16B, KIF17, KIF24, KIF5A, KLC1, KLF13, KLHDC3, KLHDC7A, KLHL21, KLHL25, KLHL8, KLRG2, KMT5C, KNDC1, KRABD3, LAD1, LAG3, LANCL2, LAPTM5, LARP1, LARS2, LAT2, LBH, LCLAT1, LCOR, LCP2, LDAH, LDLRAD4, LEPROT, LFNG, LHFPL4, LHPP, LIAS, LIF, LIN28A, LIPA, LMAN1, LMF1, LMOD2, LNPEP, LONRF3, LOXL1, LPAR4, LRFN2, LRP2, LRP4, LRPAP1, LRRC10B, LRRC14B, LRRC30, LRRC32, LRRC36, LRRC7, LRRC71, LRRC75A, LSM10, LSM4, LSP1, LTB4R2, LUC7L, LURAP1, LY6D, LY96, LYL1, LYPD6, LZTR1, M6PR, MACF1, MAD1L1, MADD, MAFF, MAML3, MAMSTR, MANEAL, MAP2K1, MAP2K2, MAP3K10, MAP3K11, MAP3K9, MAP4, MAP4K1, MAPK15, MAPRE2, MARCHF8, MARK2, MASP2, MAT1A, MBOAT2, MBTD1, MC5R, MCL1, MCTS1, MED12, MEI1, MEIOC, MEMO1, METRN, METTL18, MFHAS1, MGAT1, MICALL1, MICU1, MIEF2, MIGA1, MIIP, MLH3, MLPH, MLXIPL, MMP17, MMP19, MMP25, MMP7, MOCS2, MPEG1, MPP3, MRNIP, MRPL21, MRPL39, MRPL4, MSH5, MSI1, MST1, MTA2, MTERF2, MTFP1, MTMR3, MTO1, MXD4, MYBPH, MYCBPAP, MYO18A, MYO1H, MYO6, MYO9A, MYORG, MYT1, N4BP2L2, N4BP3, NAA25, NAALADL1, NADSYN1, NANOS1, NAP1L4, NAPSA, NASP, NBEAL2, NCAN, NCAPH, NCKAP5, NCKAP5L, NCLN, NDE1, NDUFAF6, NECAB3, NEIL1, NFAM1, NFE2L3, NFKBIE, NFKBIL1, NFS1, NHLRC1, NHSL3, NIBAN2, NICN1, NIN, NINL, NIPA1, NIPAL4, NKAPD1, NKX2-1, NLK, NLRC3, NLRC5, NLRP1, NMUR1, NPEPPS, NPR2, NPSR1, NR1D1, NRDE2, NRG4, NRIP1, NRM, NRN1, NSG2, NSUN6, NT5M, NTNG2, NUB1, NUBPL, NUCB2, NUDCD2, NUDT12, NUDT16, NUP210, OGFOD3, OLFML2A, OMP, OPA3, OR10AC1, OR10G3, ORC2, ORC6, OSBPL9, OSM, OSR1, OTOA, OTUD3, P2RX7, P4HA2, PAFAH1B1, PAFAH2, PAQR4, PARM1, PARP12, PARP9, PCID2, PCNX3, PCP4L1, PCSK2, PCSK7, PCTP, PDGFRA, PDLIM5, PDXP, PDZD11, PDZD2, PDZD4, PEAR1, PET100, PEX2, PFDN6, PFKFB1, PGAM5, PGAP3, PGAP4, PHF24, PHOSPHO1, PHTF2, PI4KB, PIGQ, PIGR, PIGV, PIK3CB, PIWIL1, PKD1, PKIG, PKN3, PKP4, PLA2G4E, PLAGL2, PLB1, PLCL2, PLCXD1, PLEKHA3, PLEKHD1, PLEKHG6, PLEKHH1, PLEKHN1, PLPP2, PLPPR3, PLXNA3, PMM2, PNISR, PNMA5, POC1B, POLE, POLR2D, POM121C, POMGNT2, POU1F1, POU6F1, PPAT, PPCDC, PPIL2, PPM1N, PPME1, PPP1CC, PPP1R12B, PPP1R13B, PPP1R16B, PPP1R18, PPP1R3A, PPP1R7, PPP2R1A, PPP2R3B, PPP2R5E, PPP3CB, PPP4R3A, PPT1, PRAP1, PRDM11, PRDM15, PRDM16, PRKCD, PRKRA, PRODH2, PROM2, PROZ, PRR23E, PRR33, PRR36, PRR5, PRR5L, PRSS12, PRSS50, PRSS8, PRUNE2, PRXL2A, PSAPL1, PSAT1, PSMA7, PSMB7, PSMB8, PSMG1, PSPH, PSTPIP2, PTAFR, PTGDR, PTH1R, PTH2, PTPN13, PTPN14, PTPRA, PTPRN2, PTRH2, PVRIG, PXMP4, PXYLP1, PYCR2, QTRT2, RAB42, RAB9A, RAD18, RAD51, RAD51B, RAD54L, RAF1, RANGAP1, RAP1A, RAPGEF3, RAPGEF5, RAPGEFL1, RASAL2, RASAL3, RASGEF1A, RASGRF2, RASSF10, RAVER2, RBM20, RBM33, RBPMS, RC3H2, RCE1, RDH11, REC114, REST, RET, RETREG2, RETREG3, REXO4, RFC4, RFT1, RHOBTB2, RHOH, RILP, RIN3, RIPOR2, RNASE6, RNASEH2C, RND2, RNF150, RNF175, RNF213, RNF227, RNF44, RNPEPL1, RORC, RPAP1, RPL36, RPL4, RPP25, RPP38, RPS14, RPS16, RPS20, RPS9, RRAS2, RRP8, RTF2, RTL5, RTN4RL1, RUFY3, RUNX2, RUNX3, RXRA, RXYLT1, SAAL1, SACK1F, SAMD11, SANBR, SARM1, SATB2, SBF2, SBK1, SCAMP5, SCARB1, SCARB2, SCML4, SCN2B, SCN4B, SCNM1, SCO1, SCO2, SCPEP1, SCTR, SDCBP, SDK1, SDR16C5, SEBOX, SEC14L3, SEC14L4, SEC14L5, SEC16B, SEC22B, SELENON, SELPLG, SEMA4B, SEMA4C, SEMA4D, SEPTIN8, SERINC5, SERPINA10, SERPINA12, SERTAD3, SFT2D2, SFTPD, SFXN2, SGCG, SGIP1, SGO1, SGPL1, SGSM1, SH2B3, SH2D4B, SH3BP5L, SH3GL1, SH3PXD2B, SH3RF1, SH3TC2, SHMT1, SHROOM4, SHTN1, SIDT1, SIDT2, SIGIRR, SIGLEC15, SIPA1L3, SKA3, SKAP1, SLAIN1, SLC10A5, SLC13A3, SLC13A5, SLC16A11, SLC22A3, SLC25A22, SLC25A3, SLC25A51, SLC26A6, SLC26A9, SLC35A4, SLC35C1, SLC35F6, SLC36A1, SLC39A13, SLC39A9, SLC44A4, SLC46A1, SLC4A10, SLC4A8, SLC51A, SLC60A1, SLC61A1, SLC66A1, SLC67A1, SLC68A1, SLC6A17, SLC6A2, SLC6A3, SLC9A3, SLC9A8, SLCO3A1, SLFNL1, SLITRK6, SMARCD2, SMG1, SMIM12, SNAPC1, SNRPA1, SNX14, SNX30, SNX33, SOCS4, SP8, SPAG8, SPATA25, SPC24, SPDYC, SPNS2, SPNS3, SPRN, SPTB, SRARP, SRCIN1, SRD5A1, SRF, SRMS, SRRM3, SRSF12, SSTR3, ST3GAL6, ST6GAL1, STARD13, STARD9, STAT3, STKLD1, STRBP, STX18, STX1B, STX3, STX8, SUSD2, SUSD4, SUSD5, SUV39H1, SYNE2, SYNGR1, SYTL5, SYVN1, SZRD1, TAC4, TAF7L, TAF9B, TAFA5, TAFAZZIN, TAPBP, TAPBPL, TASL, TBC1D1, TBC1D19, TBC1D25, TBC1D8B, TCF19, TCF24, TCIM, TDRD12, TDRKH, TEAD4, TEF, TEKTL1, TENT4B, TESC, TET2, TEX264, TEX48, TGFBR3, TGM3, THAP7, THY1, TIFAB, TIGD5, TIMM10, TIMP2, TK2, TKTL2, TLE3, TLR2, TMBIM6, TMED1, TMEM101, TMEM120B, TMEM121, TMEM121B, TMEM135, TMEM140, TMEM156, TMEM158, TMEM163, TMEM184B, TMEM191C, TMEM200B, TMEM202, TMEM204, TMEM229B, TMEM230, TMEM25, TMEM254, TMEM37, TMEM50B, TMEM52, TMEM54, TMEM72, TMEM86A, TMEM88, TMEM8B, TMEM91, TMIGD1, TMOD4, TMPRSS5, TMT1B, TMTC2, TNFAIP1, TNFAIP3, TNFRSF10B, TNFRSF11A, TNFSF4, TNIP1, TNS3, TOB1, TOLLIP, TOMM40, TOP1MT, TOPBP1, TOR2A, TPCN1, TPRN, TRAF6, TRAFD1, TRAPPC14, TRIL, TRIM44, TRIM56, TRIM58, TRIM68, TRIM7, TRIM71, TRMT61A, TRPS1, TRPV3, TSC22D3, TSEN54, TSHZ1, TSKU, TSLIG3B, TSNARE1, TSPAN11, TSPAN9, TSR2, TSTD2, TTBK1, TTC21A, TTC34, TTC7A, TTL, TTLL10, TUBA8, TULP4, TXLNB, TXNDC11, TXNL1, TYSND1, TYW3, UAP1, UBAC1, UBE2G1, UBE2R2, UBE3C, UBL4B, UBN1, UCK2, UCP2, ULK3, UNC13A, UNC5A, UQCC1, UROS, USP2, USP27X, USP45, UTRN, VAC14, VAMP1, VAMP4, VASN, VDR, VGF, VPS36, VPS39, VPS4B, VRK3, VTCN1, VWA7, WARS1, WDR20, WDR25, WDR31, WDR38, WDR5B, WDR64, WDR91, WFDC1, WIPI1, WNT4, WTIP, WWOX, XKR5, XKRX, YAF2, YIPF2, YIPF4, YJU2B, YWHAG, ZBED6, ZBTB17, ZBTB34, ZBTB40, ZBTB7A, ZC2HC1B, ZC2HC1C, ZC3H3, ZC3H7B, ZCCHC17, ZCCHC2, ZDHHC4, ZER1, ZFP57, ZFP62, ZFTRAF1, ZFYVE27, ZHX2, ZMYND8, ZNF106, ZNF140, ZNF219, ZNF329, ZNF341, ZNF354A, ZNF385A, ZNF385B, ZNF395, ZNF471, ZNF483, ZNF512B, ZNF572, ZNF574, ZNF592, ZNF624, ZNF641, ZNF648, ZNF653, ZNF658, ZNF664, ZNF687, ZNF691, ZNF696, ZNF699, ZNF775, ZNF792, ZNF835, ZNF891, ZSCAN20, ZSWIM5, ZSWIM6, ZSWIM8
Column: 12917_2026_5761_MOESM1_ESM.xlsx-Supplementary_Table_9-Unnamed_15

Paper: PMC13673906
